Paper: PMC6957715
Gene lists read by software from the paper's tables and supplementary files (Rummagene). Names were converted to human gene symbols, whatever the organism studied; row order is not kept.

Column: v1.xml-Table_1-Genes
Genes (6): APC, CHEK2, MUTYH, PTEN, STK11, TP53
